Paper: PMC12041266 (part 4 of 14)
Source: Rummagene, which extracts columns of genes from supplementary tables. Genes are given as human symbols even where the study used another organism, and not in the table's order.

Column: 41467_2025_59427_MOESM4_ESM.xlsx-GOBP_KOvWT-Unnamed_34
Genes (277): SF3B3, PAX2, CDK6, WNT16, STUB1, PPP2R5D, KIF4B, MAF, DAXX, SYN1, BMP2, ARID1A, DDR2, M6PR, FKBP8, HPRT1, DUSP9, ITCH, RBM15, UBE2V2, TSPAN33, NDUFC2, FGFR1, SYP, ASXL2, KDM6B, TMOD2, GATA6, NDUFB11, DAAM2, MEF2A, INCENP, SUDS3, CSNK2A3, TIAM1, NSMCE2, ATP13A2, NEO1, ATP5PO, ATP6AP2, WNT9A, MAPK8IP2, NDUFS7, CAPRIN2, ANAPC1, LIF, MED4, PLXNB1, TUBGCP2, MRPS18B, LPIN3, REXO4, OFD1, PSMD10, PRKCA, MUL1, RPS8, SRSF7, ZBTB8A, EXOC7, HEXIM1, CDK4, EPRS1, CORO7, FBXW11, ERCC1, SMARCC1, TFIP11, SMCR8, HIPK3, PICK1, AGO2, MSH3, ARAP1, GOLGA8N, CAMSAP1, NDUFAF4, MRPS6, MET, MATR3, NECTIN2, ROCK1, ATG13, AXIN1, TGFB1, DSC2, MAPK15, FKBP1A, CDCA8, PPP2R5A, TSC2, CARMIL3, CAV1, ARID1B, CDKL5, SNRPE, PRKDC, HCN3, KIN, LGI3, RAPGEF1, SGPL1, RAB10, PKP2, ANKRD17, SRSF8, ASF1A, SRPK1, TAX1BP3, ACER2, DAB2IP, BCR, SQSTM1, TTLL12, RDX, CLK3, SGK1, HDAC6, TOPORS, HIP1R, RNF41, RAB3GAP2, DCUN1D3, LARP7, ANK2, ITPKC, PINK1, VPS37D, PSME3IP1, SUB1, RUNX3, SDHD, TLR6, USH1C, STAG1, MID2, MAP1B, INO80C, ASTN1, ROR1, ANGPTL8, GATA2, PPARGC1A, PCK2, HINFP, TRIB3, GMIP, RNASEL, DEPDC1B, VPS13B, LGMN, RPS7, GALNT1, NDUFC1, SPG11, USP20, OCRL, ISL1, PEX6, PFDN1, SFRP5, MAT1A, TRPC4AP, PHLDA2, SYT2, WAS, SPIDR, GRIN1, XRN2, TLE1, SFRP1, KAT6A, DCDC2, ACAP2, CORO1A, RAPGEF2, DDX10, VGLL4, LPAR1, WFS1, UQCC2, PRDM11, RASA1, TOP3A, SMAD7, EPHA2, CAMK1D, SNRPF, RNASEH2B, DGKQ, SMARCA2, S100B, HEG1, RALGAPA2, CSNK1D, TFR2, CIAO1, DAPK3, LSM14A, DEDD2, TMEM170B, SNX5, OXA1L, TFAM, ARNT, STING1, HDGFL3, RPS28, RPS5, GRIN3B, UNC5A, VAMP2, H3-3A, RAB31, ULK1, MAP1S, MITD1, GPRC5B, BDNF, ZBTB7B, TYRO3, NOTCH1, SRCIN1, PSEN1, PLRG1, MNX1, MAP3K10, TSNARE1, DDX39B, CTTNBP2NL, PJA2, CNIH4, NIBAN2, DAPK1, NME1, SDAD1, CREBBP, DNAJC10, PIK3C3, MIEF2, HTRA2, ZSCAN21, RECQL, DCTN2, BRSK1, CDH23, TRAF5, COL4A1, DOK4, PDK2, MRPS18C, MRPS25, HGS, FST, RHOC, ATP5F1C, RBX1, CTBP1, MST1, CUL7, PLXNB2, MAGOHB, ERCC6, MAPT, GAS6, IMPACT, FOXO1, RTN1, TNFRSF11A, MACF1, RPS10, RIN2, CDC20B, VEGFC, GTF3C1, SEMA6A, SDC1

Column: 41467_2025_59427_MOESM4_ESM.xlsx-GOBP_KOvWT-Unnamed_35
Genes (272): PLXNB1, BAZ2A, STEAP2, FBN2, PRKCQ, MAPRE3, NDUFB4, FOXO3, RAB38, TGFB1, SRRM1, NBDY, SCIMP, DNTTIP2, TNIK, WAS, STUB1, SDHAF2, KIF4B, DMTN, PML, ZDHHC20, MKKS, INTS1, LYN, HSPG2, DDX39B, NFATC4, ALDOA, SLC35C1, RTN4RL2, AGAP2, IMPACT, MRRF, LMF2, OBSL1, ZCCHC8, ZNF675, BCR, CAV1, TMEM126A, COMMD1, CSNK1D, CUL3, ZNF274, SULF2, SDHD, DAPK1, ROCK1, BCL3, ITCH, TSC2, TBL2, PICK1, TRPM4, TBC1D5, POLA1, ABRAXAS2, PIK3C3, HMGA1, TMCO1, RC3H1, HCN2, KIF20A, SLC12A2, CDCA5, UBE2B, ATG10, MAPK8IP1, MUC1, GAL3ST4, NDUFC1, SPICE1, DDX5, DAB2IP, LRG1, MINK1, SAP30, TAF7, MRPL43, BMP5, FZD9, IFRD2, UBE2T, LTBP4, TMA16, ARID1B, DDIT4, ANAPC4, AMER1, PRKD2, TELO2, PARM1, CORO1B, PINK1, SNRPF, POU4F2, FKBP8, SRSF8, LIMS1, MED4, EEF1A1, NEURL1, ACTR3, ERN1, ATG14, MUL1, AKAP9, BAIAP2, SFRP1, MAPT, SH2D3A, KDELR2, NFIB, CDK5RAP2, ISL1, AKAP5, MYO1C, TAOK2, TBC1D2B, GPX8, SPTBN4, SQSTM1, SARNP, EID2, ANK1, SON, FAXDC2, DTNBP1, CIAO1, COX6C, RBFOX3, FSCN1, GAS7, SNX5, SET, MET, DDB1, PPARG, PARP9, CDC40, MAP3K5, INO80C, SPIDR, AXIN2, KCTD6, MYADM, PRR5L, THOC1, NSA2, KRT10, HIC1, SBDS, RALGAPA2, SRSF5, BECN1, KIF4A, CDC42BPB, MAZ, SMARCA4, ZNF706, ZNF598, ALMS1, ATF7, ATP1B3, UNC5C, EHD3, NUFIP1, PFDN2, LCP1, HIP1R, URI1, TUBGCP2, ADGRB1, SYT11, DAXX, ZNF513, DENND4C, MFF, EI24, SMCR8, EAPP, VRK1, FBXO2, RPS5, NDUFS7, FOXP1, VPS13B, SH3RF3, TTBK2, PLEKHJ1, PSMD10, MRPS22, NSUN5, SPDYA, DDX54, RAB13, NEDD9, ARHGEF16, NDUFS5, CTTN, SCIN, KIF2A, MCM2, ULK1, TAF8, RNF121, PJA2, CAPRIN2, PPP2R5C, PAFAH1B1, RAD52, ADAM8, RFX6, TRIB3, PREPL, TGFBR2, DCUN1D3, ATG2A, CREB1, PRKDC, TMEM79, MORC2, WFS1, XPC, MMD2, SEMA4D, CARD16, NDUFA9, SDK2, IFT57, KHDRBS1, WNT16, SMARCC2, ATP5F1E, TFIP11, FGD1, PRKCA, DEDD2, TRIM13, TRABD2B, NDRG4, NELL1, VPS37B, INAVA, NTS, KCNB1, PPARA, ARHGAP27, RNF41, EPHA5, PRKAB1, RPA3, ZNF284, CDC42, NR1H3, EPB41, TANC2, SSBP1, DYNLL1, RECQL, RAPGEF2, PRDX6, PABPC4, CTDNEP1, TSPYL2, JMJD8, VAV2, KIF16B, ERGIC3, ATG4D, RBX1

Column: 41467_2025_59427_MOESM4_ESM.xlsx-GOBP_KOvWT-Unnamed_36
Genes (270): BMF, SRSF5, TMEM170B, INO80D, MTMR4, TNKS, DHX8, COBL, ARHGAP29, MIF4GD, VRK3, THOC2, GTF2A2, OBSL1, BRSK2, DCDC2, SLC66A2, ANXA1, TIMM9, IGF2, NF2, NCOA6, SHANK1, MAP3K10, TAF6, RBSN, BPTF, HGS, IGFBP5, LARP7, TIAM1, GART, PHPT1, MINAR1, ITPR1, VGLL4, DNTTIP2, TGFBR3, SMAD7, URI1, TRPV1, SMARCC1, EPPK1, KCTD17, CORO1A, PYCR1, ATP5F1C, NELL1, CBLL1, SMARCA4, RUNX3, TRIM32, PSMD10, CSNK2B, CNBP, NIP7, TSC2, DDB1, PDCD2, SPTBN4, MFF, PSEN1, PIF1, SIRT2, TSNARE1, LIG4, CHRNB2, TIMELESS, EPHA5, TBC1D10B, SMCR8, SDHD, HEATR5A, ZRANB1, MN1, AXIN2, BSCL2, AKAP9, OAS2, KIAA1217, SNRNP200, MED6, CROCC, NOVA1, COX17, PPM1B, FIS1, ST3GAL4, PALLD, GUF1, LRWD1, PRDM11, TTI2, NPC1, S100B, XPR1, MPPE1, TJP2, NUP98, SUPT5H, H2BC13, DDX5, CUL3, MRPS23, USP14, WAS, RBX1, SEM1, TNIK, RNF144B, TRIM56, BDNF, TTLL12, GMIP, SLC25A4, ULK1, FGFR1, RAPGEF2, UBE2E1, MAPT, CUL4A, SRRM1, MYADM, TLE6, MAP1B, SMARCA2, MTDH, PJA2, KIFC2, TYRO3, PAK1, PPARG, GATA2, DDR2, SUB1, PRKD2, FUZ, ARHGEF16, TYK2, ITPKA, STUB1, PXN, RPS15A, EVL, TWIST1, PARL, ANAPC1, RPL22, ALDOA, PLXNB3, GNB3, DLX2, CTBP1, GNL3, NR1D1, TET2, HSPA2, NDUFS7, TBC1D2B, RPS27, NDUFA8, LIN7A, CDK14, CNTN1, NEDD4, TTC3, CAMK1, FOXO3, INTS3, SFRP1, BMP2, POLA2, RBCK1, VAV2, PRKCQ, OMG, PPIA, AURKC, DNM1, BYSL, ERCC2, ATG13, EXOC4, HESX1, ZNF385A, TBL2, VASH1, MALSU1, TFEB, CDON, CEP85, BCL9, MBD2, SPHK1, FRMD8, SGK1, RNF40, STX1A, SYP, RAD23A, EXOC2, SEPTIN5, TET1, KLHL42, TRIM11, SORBS1, SRCIN1, KIN, FZD9, ZDHHC11, CSNK1D, CDCA8, ACTR2, CDC25C, EIF5A, ZDHHC17, CRIM1, ZCCHC8, RUNX2, RTN4, HNRNPA2B1, EEF1A2, CLK3, RTN3, OCLN, RAP1A, SOD1, ARHGEF2, CACYBP, PICK1, FOXO1, RASA1, NECTIN1, POLDIP3, HIPK2, TBCE, CNN2, HSF1, AMIGO1, NDUFS5, ROCK1, ANAPC13, DUSP8, CARD16, SLC8A3, FKBP1A, DAPK3, DDIT4, PNRC2, MRPS5, RAD51, TFR2, CHRNA4, NDUFAF2, PIK3C3, CLDN4, PRKCZ, ZNF282, PRDM16, XCL1, ATP5PO, WDR75, FSCN1, ATG2B, CNTROB, DAXX, PITPNM1, SEMA6B, ATG14, COL3A1

Column: 41467_2025_59427_MOESM4_ESM.xlsx-GOBP_KOvWT-Unnamed_37
Genes (253): ADAM8, SF3B5, NR4A1, PLXNB3, PTBP2, SBDS, HIF1A, CDK16, PTPN3, SDHAF2, SEMA6B, TWF1, RC3H1, RPS27L, PTK6, PRKRA, TNIK, DKC1, GTF3C4, SCIN, PARP9, KIF4A, SRSF6, PLXNB2, TSC2, SLC8A3, TET1, EPHA3, THOC3, LLGL1, NDUFAF3, LMAN1, NEDD4, SNRPG, ROCK1, SRSF3, ATG12, RAB13, CBLL1, SORL1, CSNK2B, ATP5F1E, CTDP1, ZDHHC9, VCL, NDUFA6, DKK3, MTMR9, UBE2T, TFR2, DAPK1, WNT3A, NOC3L, NDUFB3, POLG2, NME1, SQSTM1, MKKS, NDUFS5, CDC42EP4, TSNARE1, SBK1, PRKDC, ADPRS, NOL7, GCFC2, CUL9, NEUROD2, CIAO1, MSN, ADD1, HEG1, ZNF703, ARHGEF2, CDK7, PPARA, TGFBR3, PRR11, SOD1, CD109, CD2AP, RNF2, MED6, BLZF1, HCFC1, TYMS, XRN2, RAB31, THBS1, PPARG, MACF1, ADAM17, INTS2, DAPK3, KIF3A, RUNX2, PFDN4, MAN1B1, MRPS18B, IGHMBP2, EXOC2, DDX5, SLFN13, PARD3, PAN2, TWIST1, HIP1R, PLPP3, FUZ, NES, MAPK13, TBC1D9, CDCA5, MUL1, CHTOP, TYRO3, EXOC3, AURKA, DDX39B, TRIB1, PAX2, SUPT5H, SMARCA4, GOLGA8N, HTRA2, SMAD7, ATG14, HDAC4, TOX3, SMURF1, COX6C, TUBGCP6, MEAF6, ZDHHC11B, MCOLN3, SIAH1, HSPG2, TRIM32, ABCB4, COL4A1, SFRP1, HGS, PRKD2, RALB, MCM2, TGFB1, EPN1, FGFR2, HOXC9, KATNB1, ULK1, LIG4, PCID2, FSCN1, TGFBR2, PRMT2, DHX8, MAPK8IP1, SNRNP200, RUNX1, LMX1B, MAPT, MAP2K1, AXIN2, IMPACT, RTN4, BOK, MORF4L1, DUSP8, ZBTB38, NR2F2, ARHGEF5, RPL24, CD47, VPS4B, RFX5, DLX2, BMP2, SF3B3, HNRNPD, FEZ1, RAB38, NCKIPSD, UQCRC1, PLEKHG4, SPAG9, RNF144B, RPL14, VPS11, MYO5A, SETMAR, ANAPC1, SFRP5, LPAR6, KLHL42, LIN7A, VDAC1, MNS1, HSF1, MAPK15, PCIF1, SIRT2, ATG10, LGMN, BECN1, CORO1B, SH3RF2, SHARPIN, MCM3AP, CLDN4, KCTD13, ARHGEF11, PLEKHA4, TYW1, TRIB3, ZDHHC22, RPS3A, LETM1, CENPE, FADD, SYT3, MID2, TLE6, FAM20C, MAGED1, ZBTB7B, THNSL2, PSMD12, EIF5AL1, DCTN1, ISL1, CDC42BPA, DAB2, PRDX6, SLC4A11, FKBP1A, KCTD11, TBC1D7, SH3BP1, DCUN1D3, GAS7, ZSCAN26, JTB, TANC2, MRPS18C, PRDM11, AGER, OPTN, RBX1, GNMT, POU3F2, STX1B, VPS13B

Column: 41467_2025_59427_MOESM4_ESM.xlsx-GOBP_KOvWT-Unnamed_38
Genes (251): DHFR, ROCK1, TSPAN33, JMJD6, PYCR2, CPSF3, SORL1, ARHGAP12, SH3RF3, PBLD, INPP5K, VAV2, TNFRSF1A, FBXW8, SEC14L2, VASH1, RBX1, GUF1, LRRC14, ZNF268, PSEN1, HIF1A, RNF169, LIN7A, CTTNBP2NL, LMO7, NACA, SRCIN1, SMARCA4, DDIT4, ARL1, GRHL3, EPHA2, FGF18, DAB2, KCTD13, OMA1, WNK1, SORBS1, DDX52, NDUFB1, HSPD1, RNF41, IFRD2, TBC1D2B, PHPT1, EID3, OCRL, SPTSSB, MAPRE3, PPP2CA, RAN, TRIM13, SMARCC2, TBC1D24, HECW1, CCDC22, PLXNB1, FLYWCH1, SFRP1, PPID, ZNF398, MAPK11, PTPA, FRMD5, FOXO1, HGS, PLXNB2, CTDSP2, TFPT, COMMD1, EXOC4, NDUFS7, TCF4, TRABD2B, CROCC, BMF, ATP13A2, HNRNPUL1, HNRNPD, PLXNB3, IGF2R, NPTXR, GAS6, ERGIC3, SHANK3, MIS12, ATG4D, VSTM2L, CUTA, SRSF6, PSMD14, SGK3, NEDD9, CDKN3, SYT2, ANAPC13, MTDH, MORC3, IGF2, PINK1, ISL1, RAPGEF1, SULF1, RPS26, SFRP5, RPS28, MYH9, PPARG, SLC8A3, GATA6, SELENOK, TM9SF4, DNM1, STX1A, LPIN2, FKBP1A, PLCB1, NOL8, HEATR3, IRAK1, PABIR1, FBLN1, LRG1, ETAA1, SAMD4A, THOC2, BHLHA15, RIC1, NF2, PRKCQ, RALB, DKK3, ADGRB1, TLR6, NUP98, MORF4L1, AGGF1, KAT6A, DAPK3, DUSP9, EGFL8, TYRO3, MRPS21, CRADD, UBE2K, TRIM39, ENY2, MRPL18, REPS2, MMS19, INF2, HCFC1, CREBL2, TTI1, MAD2L2, DDX10, SQSTM1, HIPK2, CUL9, CORO2B, NEDD4, RTN4, ZSCAN21, EPHA3, NDRG4, CAV1, MED7, DCUN1D1, GRIN1, RUNX3, POLE2, BMP7, NGEF, ZNF703, SYTL5, PSME3IP1, RPL21, DAAM2, PRKCA, NEXN, TRIB1, H4C9, TICAM1, TBC1D5, PCIF1, B3GALT5, MAP6, ECT2, SRC, TNIK, INSIG1, XPC, STRIP1, DYNLL1, ANAPC1, CUL3, SEMA6A, CHRNA4, ADD2, MAPT, CSNK2A3, DGKQ, MRPL13, RAD50, RBM8A, PRKD2, PPIA, YIF1B, TSC2, GATC, COL4A6, MRPL44, MBNL1, NUCLEOLIN, FHDC1, DEDD2, SIPA1, PPARGC1A, OAS3, SLC25A14, MUL1, LEMD3, ZDHHC17, TRIB3, DLG4, ATG12, PSMD11, ZDHHC24, ATP5PO, KANK1, MOSMO, TMEM126B, DDX39B, TBPL1, H2BC15, DHX8, LIG3, GTF3C6, VPS35L, FAM8A1, TRPA1, SRSF2, GAK, OPTN, PTGS2, NDUFS5, NDUFA5, CNOT7, PLPP3, POLA1

Column: 41467_2025_59427_MOESM4_ESM.xlsx-GOBP_KOvWT-Unnamed_39
Genes (239): MYT1, MPHOSPH10, MTMR4, TMEM138, LTBP2, CDKL5, CECR2, APAF1, MRPL50, CSNK2A3, RASA1, BAG3, PTN, SMARCA2, CDC42EP3, RDX, LCP1, ASTN2, SPHK1, TSLP, CD2AP, CSNK2B, SUPT5H, GRB7, INO80D, RAN, RNF121, BCR, GAS6, SPC25, PODXL, ISL1, HIF1A, AGER, MED22, ZNF268, COPB2, NASP, DAPK3, CEP43, ANAPC16, PTK2B, DVL1, FRMD3, FKBP1A, NPHP3, KCTD17, SMARCA4, URI1, ARAP1, TBC1D7, NLGN2, SARS1, OPTN, PRKD2, MED7, DDB1, DNM2, PAX2, GNL3, CUL7, RING1, SORL1, DDX54, CDCA8, RTN2, HECW2, AGAP2, NDUFS5, RBM8A, GOPC, PDS5B, FLNA, UQCRC1, BMP5, CDK7, BAIAP2, UBE4A, BECN1, FBLN1, PRDM16, HDGFL3, ALX1, HOXB3, PPARG, VPS11, CPLANE2, PPT1, MAP1S, MAPK1, MET, CCDC88C, TNFRSF1A, DKC1, EIF3E, STX1A, RAB38, EPHA3, MRTO4, LRP4, SDHAF2, NPRL3, STEAP2, RRP36, OBSL1, RAB10, PINK1, SPIRE2, ESPNL, GMIP, PLPP1, SLC25A33, ANKRD17, TSPAN6, MALSU1, CNN3, RPS3A, PGF, FGFR2, RPS28, PSME1, SZT2, CREB1, PARP9, SQSTM1, ZFP36L2, ULK1, MYO1C, XCL2, TRPC4, GPRC5B, TNKS, PRKDC, TGFBR2, HIGD1A, GAK, RUNX1, APOE, PHPT1, STUB1, POMGNT2, SRRM1, DTX1, SVIP, FADD, KCTD13, IFT140, SEC22B, LMF1, MRPS21, ZBTB7C, TBC1D5, FHIT, CDK6, RTN1, EXOSC6, NDUFAF1, STX1B, DICER1, MRPL19, TIAM1, AP5B1, PLXNB2, THOC7, PSMC6, MACROH2A1, NEUROD2, MFHAS1, PPIA, XPC, SH2D3C, PPP5C, CTDNEP1, EIF2S1, ALDH1A3, GORASP1, LIF, SPATA18, UFC1, NAIP, VAMP2, TWIST1, DCUN1D2, AURKA, MORF4L1, SFRP1, GUF1, UNC5A, CSNK1D, RPS7, DMTN, TRAF4, PSMD11, GIGYF2, CACNB3, CACYBP, MARK4, RPA3, PHC1, SIRT2, ZDHHC22, TUBGCP3, TRAPPC10, MDH2, WNT11, TRPC4AP, ARHGEF2, RPS27, HDAC2, SH3RF3, TNIK, FUZ, UPF3B, TRIB3, ZNF274, NKD2, UEVLD, CTTNBP2, ATG2B, NEB, OMA1, ERCC6, LRP1, HYOU1, POLA2, CWF19L2, DEDD2, XRN1, TARDBP, VPS26A, RBX1, MRGBP, EIF2AK3, SNRPG, ADCY3, PRKCQ, USH1C, ERN1, NSMCE4A

Column: 41467_2025_59427_MOESM4_ESM.xlsx-GOBP_KOvWT-Unnamed_40
Genes (237): SPTSSA, RBFOX2, MACF1, CPE, TIAM2, LUC7L3, GAK, MRPS6, PPM1F, PER1, EIF4E2, RNF31, PET117, RAB10, LRRC7, FSCN1, DDR2, TRIM32, PPIA, MDM4, JMJD6, DENND2A, VAMP2, CIT, CYCS, ROR1, FGD5, SRSF2, ZNF268, MNAT1, GRN, ERBB4, UCHL5, SYT15, BECN1, RAPGEF6, NTN1, RPF2, SRPK1, EXOC2, TNIP1, PPP1R15A, TRIM37, RAP1A, PRKD2, IRAK1, PLPP5, PSMA5, UGDH, FURIN, SPHK1, SEC22A, FRZB, MTDH, EIF3M, ATF7, TNIK, ZNF395, NOTCH2, RAB3GAP2, THBS1, HOPX, TELO2, HECW1, TIAM1, PPP2CA, ADAMTS13, GTF2A2, LMO7, TTN, H2BC11, SPIDR, MAPK1, DNASE1, CACNA2D1, SLC66A2, SRGAP3, COPB2, NOTCH1, ZNF638, SAR1A, C3, INO80C, MRPL47, ARID1A, SIK2, STYXL1, MAPK15, MRPS9, PRDX2, PSMD14, RAB11A, PCIF1, VGLL4, TMEM259, UNC5B, NFATC4, PINK1, WDR77, CLEC16A, ECT2, GATA2, AIMP1, ZDHHC21, UPF3A, FRMD5, MTSS2, XRN2, ATG13, NKD1, DVL2, CBX5, PDGFD, PHLDB2, DNM2, TLR3, CACNA1B, MRGBP, PPARGC1B, PFDN6, ATG14, TMEM198, ZFP36L1, UBR5, SMDT1, CUL7, NDUFS5, DAPK1, ABCB6, IGF2BP3, NDRG4, PTP4A3, PPARA, RBX1, NEDD9, GPM6A, RAD51, SHANK3, PEX6, SDHAF2, EEF1D, MAP3K10, VIM, DDX23, PDS5B, CTDNEP1, BYSL, MRPL16, HOXD3, JCAD, SCIN, APLP1, TSPAN33, NR4A3, SP100, POMGNT1, PDXP, NCAPG, EPN2, MED21, CCNE2, ZNF703, CEP63, MET, OXA1L, SFRP1, PLPP3, SYTL4, NXN, HDAC6, RPS8, LRP1, CEP192, DYNLL1, MACROH2A1, PARD3, ZDHHC9, CENPE, XRN1, ADAM17, VPS26B, HIF1A, CWF19L2, MOB3A, SLC8A3, YEATS2, GMIP, PKMYT1, ULK1, CCDC22, PKP2, MCM4, MFHAS1, TPPP, INPP5K, ASPN, TRIM13, NDUFA2, NKX2-5, LIMK1, PARG, UQCRC1, SGK1, SLC39A14, BAZ2A, ASAH2, AXIN1, EXOC3, STUB1, AXL, OLIG2, RPS27, NPRL3, SORL1, RNF169, ETV5, EIF2AK2, NEURL1, FGFR1, LYN, AFG3L2, SLC9A1, UBE2N, BDNF, CUL3, CNOT1, NCKAP1L, MIER1, MRPS18C, RAPGEF2, DNAAF1, KDM2B, TYRO3, ASF1A, ATXN1, LTBP4, RUNX3

Column: 41467_2025_59427_MOESM4_ESM.xlsx-GOBP_KOvWT-Unnamed_41
Genes (222): NOTCH3, NDUFA1, PTK7, SULF2, NKD2, SYT11, EIF2AK3, ZNF268, SMO, ACVR1B, ASF1A, TNIK, NCKAP1L, SRPK1, TRIM32, CDT1, IFI16, SOD1, ARHGEF5, HASPIN, SQSTM1, ELAPOR2, ATXN3, PRKD2, CALD1, RNF183, CFAP263, JTB, RAB38, LPIN3, RPS5, TRIB1, SUDS3, NACA, CBX3, AGAP2, TRIB3, CREBL2, MTPN, BRAF, FBN1, ARHGEF25, EEF1A2, SMARCD3, SVIP, STX5, PSEN1, NOTCH1, ORMDL1, ZNF703, ORAI1, DAPK3, AMER1, ULK1, DBNDD2, HTATSF1, SBDS, DTX3L, RAD51, POLG2, DARS1, MORF4L1, ANAPC13, FOXO3, ISL1, EEF1A1, GNG4, MAP4, BAIAP2, SNX3, ERN1, IGF2, MEAF6, FXR2, FASTKD5, CARM1, PFDN1, TUBGCP2, HPRT1, NLRC5, PSMA3, ARHGEF9, PTHLH, BMP2, RNF41, CAV1, SMARCA2, ZBED6, SF3B3, FNIP2, SEMA6A, MPDZ, SHANK3, PPT1, CTDP1, TAOK2, RTN4RL1, SAP30, TRAF5, GAPDH, PRDX5, MOB3C, PPARGC1A, BAG2, SDAD1, CNN2, NDUFAF1, ANAPC16, MACROH2A1, AFG3L2, SNRPG, PPM1B, FGF18, KRT19, PRKDC, ROCK1, FGD6, ASTN1, STXBP3, BCR, ITPR1, STING1, RASGRP2, VGLL4, PLCG2, FSCN1, TBC1D7, NELL1, B3GNT9, ZBTB7C, BST2, RAB40C, CLN5, ZBTB4, EPHA2, RBMS1, EIF3C, ANK1, FRMD8, ABRAXAS2, DNM2, MAZ, NDUFA9, STUB1, POM121, ALX1, MPHOSPH10, CSNK1G2, BLOC1S5, MRPL14, STEAP2, FGFR1, RP9, MOAP1, NOP56, SHC1, ZDHHC22, DVL3, DKC1, GAK, SRSF1, TIAM1, ZFPM2, IRAK2, TTBK2, TUBGCP4, RPS28, EHD3, MRPL48, CDK12, STX1A, MUL1, EPHA3, SIRT2, UQCRC1, CUL3, TRPC4AP, OBSL1, MTSS2, CPLX2, GPRIN1, EEF2, PFN2, RAB10, ATP5PO, SH3RF2, SULT1A2, ARF5, GORASP1, SRSF3, XCL1, GPRC5B, TBC1D24, GBF1, RNASEH1, ADCY1, TIMELESS, PIBF1, CSNK2A3, MET, MYCBP2, CNOT2, FOXO1, STXBP5L, KANK3, IQGAP1, RBX1, KLHL22, UNC5C, APH1B, CDK7, ERBB2, LIF, PLXNB1, NFATC4, CCNE1, PLAA, NOVA2, UNC119B, HIC1, RUNX1, DCTN1

Column: 41467_2025_59427_MOESM4_ESM.xlsx-GOBP_KOvWT-Unnamed_42
Genes (223): SRSF2, SMAD7, SSBP1, BCR, CRADD, SEL1L, HTATSF1, COPB2, UBR4, RPS27, CSNK1G1, FBLN1, NOTCH1, PAFAH1B1, MTDH, TMA16, TSG101, DEPDC1B, PPM1M, B4GAT1, GSPT1, NEUROD2, SRPK2, RNF2, SPIRE1, RAB31, L1CAM, NOP53, RPS27L, CARMIL1, MRPL43, MTMR9, EID3, SMO, KREMEN1, HNRNPK, SRFBP1, HCFC1, RIN2, RFX6, GAS6, FAXDC2, CTTN, RINT1, APCDD1, FXR2, MAPK8IP1, PDXP, MPHOSPH10, HTRA2, IQGAP1, RAP1A, INO80D, CORO2B, NDUFA8, EIF2AK2, ADAM17, CREBBP, POLE2, CEP131, RIDA, MFF, RBX1, RAPGEF6, DAPK3, EPB41L3, HIVEP3, SMCR8, VPS11, MTPN, PFN2, PPP2R3C, ZNF266, SRCAP, ZCCHC4, STUB1, HGS, CEP20, TFAM, RAPGEF1, SORL1, STING1, RBFOX3, PLEKHM1, FOXA2, MAPT, TGFBR2, CASZ1, CDC42, TSPAN5, SEMA3C, PFDN2, HSPA1A, RPS26, RNF122, PLEKHA3, UBE2V2, EXOC2, MAPK1, CTBP1, EP400, FGFR1, FAIM, BIN3, APOBEC3F, EPPK1, CDHR1, ARHGEF7, ORC4, PKM, CAPRIN1, INTS6, SH3BP5L, DCDC2, NR4A1, DVL1, VPS4B, DDR2, BRSK1, TET1, TRPV1, PPP5C, NPC1, AGER, CYCS, SFRP1, SIK2, NSL1, EPHA2, SLIT1, NEDD4L, TWIST1, PRDM16, ISL1, PPM1B, LCMT1, PLCG2, ARHGEF9, CHKA, MARK2, ULK1, VAMP2, DCUN1D3, TIAM2, MAPRE2, MID2, PRPF8, APOE, STX10, ERBB4, PCNT, CPAP, LLGL1, BACE1, NDUFC2, SAR1B, SDHAF2, TBXT, BCL9L, HEXIM1, SGK3, MEAF6, POU4F2, NEDD4, TBC1D5, SFRP5, SPTY2D1, CBX1, SOD1, GRB7, ITCH, TRIM13, ANO6, ZFP36L1, MAP1B, USP14, GEMIN6, CENPF, CRB2, PEX5, PABPC4, LRP8, FOXG1, WDR24, RAB3GAP2, DVL2, MAML3, PPIA, UBA2, ARHGEF28, RBCK1, MRPL13, NOP58, ADCY6, TYRO3, NAIP, SIDT2, BRAF, ATG13, E2F1, SHANK2, PARD3, QRSL1, ABL1, TADA3, PSMA4, RBM12B, WNT11, CDK2AP1, NGEF, FADD, MRTO4, PCBP3, NPRL3, ADAM15, BMP2, PINK1, SNRPA1, DDX39B, ARID1B, NKD1, RAPGEF2, MYH3

Column: 41467_2025_59427_MOESM4_ESM.xlsx-GOBP_KOvWT-Unnamed_43
Genes (222): HECW2, OPTN, EXOSC9, NPAS1, TAF9, MAGED1, SPIRE2, RNF2, TRPV1, FOXO1, DDX5, INPP5K, FXR2, MIER2, POPDC3, TBC1D24, THOC1, BCL3, ADAM17, TTN, POU4F2, PKM, RNF41, SON, RPF2, TGFBR3, UNC119, HNRNPUL1, MAPK3, HNRNPDL, PIBF1, CTDSP2, TRIM11, BAZ2A, GGA1, TPCN1, XPC, CENPS, ALDOA, CRLF1, NDUFAF1, SMARCA4, DCDC2, NKD1, PHLDB2, UBE2N, ZNF398, CDC42EP1, RPS15A, TWIST1, ARHGEF7, HESX1, TRAF4, KCTD17, RPL22, ZNRF3, COA1, IQGAP1, BRSK1, PINK1, GNAQ, ZDHHC17, ATP6V1B2, SEMA3D, ORC6, CTTN, PRODH, SGSM1, PLXNA3, MTPN, RAP1A, RAPGEF2, GAS6, CUX2, CCNO, HOOK2, RNF8, LLGL1, DVL2, NPM1, ARHGEF5, LSM14A, CROCC, PSMA1, INCENP, PALLD, FASTKD5, PSMD10, MOCOS, EPHA10, CTAGE1, GAS7, RAB29, PDXP, HECW1, SYT9, APOE, TRIP6, ULK1, SRSF6, EPHA2, SNRNP48, GSPT1, MCM2, SH3RF3, STUB1, LMNA, CAMKK1, RAB1A, NEDD4L, AASDHPPT, NOTCH2NLA, CDK16, MRPS5, ECT2, INCA1, TRAK1, ANAPC10, DHX38, STXBP2, OBSL1, MRPL18, HSPA1A, DYRK1A, AGAP2, BST2, DHFR, SMARCA5, NECAB3, RBSN, SH3BP4, PPARGC1A, HNRNPK, SIAH1, MCM4, LARP1, AURKA, IFT80, CEP63, ZNF668, BAZ1A, SMAD7, RAD52, FGF20, ANAPC16, TP53BP1, CPAP, APCDD1, ESF1, SMAD2, MGAT3, MRPS6, RAB40C, GPRIN1, CDK6, PRPF8, NACAD, SDHAF2, NOL11, HIPK2, TRIB1, EIF3D, DKC1, PRDM11, PEX5, FNDC4, PRKDC, PDCL3, HEXIM1, BCAR1, TIAM2, SAP30, SUB1, SAR1A, FOXO3, VAMP2, PHKA2, TRIM52, SFRP1, DMTN, NDUFC1, PARD3, XRN2, MAP1S, EID3, RPA3, SNX3, PPM1E, EPB41L3, OBSCN, CCM2, TFR2, CCNI2, CPLX1, LGMN, SYMPK, MAZ, MOAP1, CAPRIN2, EAPP, DDIT4, VPS16, DAAM2, RTN3, TET3, PPIH, TADA3, SPDYA, RPL24, HEXIM2, CAMSAP1, SRC, PRR5L, HTRA2, MAP1B, NELL1, TOX3, SHANK1, GNAI1, NCKAP1L, SCIN, ROR1

Column: 41467_2025_59427_MOESM4_ESM.xlsx-GOBP_KOvWT-Unnamed_44
Genes (209): SYT7, HDAC2, PRNP, INPP5K, RNF144B, LARP1, EXOSC9, MRTO4, NEDD4L, COX6C, MYADM, RPL22L1, RBM20, DAAM2, ROR1, TNNT1, PNCK, EXOC4, FURIN, ORC1, BAZ2A, ZNF703, PPIG, SHANK1, NPC1, PPM1J, PRKCZ, GOLGA8A, RPRD1B, DYNC1H1, FSCN1, PLCG1, NOVA1, ARHGEF1, FGFR2, CNEP1R1, NSMCE4A, IQGAP1, MRPS18B, LLPH, RPS24, CNOT3, JTB, PAX2, GPM6A, ARL1, SMARCA2, LGMN, PSMA2, HEATR5A, RELN, PCBP3, CDCA8, SAR1A, MAPK1, SQSTM1, GLIS2, TRAK2, RTN4, DHX38, RAB13, REL, SH3BP1, ZNF718, TRAF3, RAPGEF1, ACVR1B, PPARGC1A, MAGEC2, CORO1B, PHETA1, LMTK3, SMARCA4, CDK2AP1, MARK3, UBB, GTF2E2, NUAK1, POMK, FGFR1, CAMKK1, NEK6, PHPT1, DLX2, PKMYT1, NAA50, PACSIN2, HEXIM2, NDUFA6, SBDS, SNX2, EIF2AK3, RFX5, STX1B, VPS35L, TAOK2, S100A4, NKD2, ADAM17, HSPA8, PINK1, HSP90B1, SHANK3, VPS26A, FIS1, BAZ1B, SRFBP1, MEAF6, MRPL10, APLP1, MYO1C, LRP2, ZNF395, ABL1, KLHL42, MAPK3, TAF9, PRDM16, LUC7L3, TP53BP1, HECW1, FRZB, SPART, GATA6, IFT122, UBR3, GRB7, MAP1B, E2F1, CDKN2D, CCS, ERCC3, KCTD17, SON, PRKAB1, PKP2, ORMDL1, MAD2L2, STXBP4, PLPP3, MRPS33, RBL2, OCRL, ADAM15, SELENOS, UBE2J1, CUTC, UNC119B, PUF60, PDZD11, SPTBN4, GUF1, NECTIN3, TRIB3, LRP8, PPP2CA, STXBP3, FANCI, FNIP2, CENPS, ALX1, SMAD2, SPSB4, NOD1, EPHA3, NIFK, TIAM1, PRKDC, ERBB2, UBE2N, GATA2, MAZ, UTP6, PCBP2, NBAS, TBC1D24, MRPS18C, RPF2, EPRS1, MTERF3, DKC1, NOP53, CAPRIN2, TRPC4AP, MITD1, FZD9, MAPT, BMP2, VPS26C, TSPAN5, TAX1BP3, RAP1A, SGK1, NOTCH1, CREBBP, TAF7, TMEM59, RAPGEF5, SNRPE, FEZ1, PARD3, TRAF4, SEMA3C, TBC1D7, MRPL21, KRAS, FLNA, RAPGEF2, LIG4

Column: 41467_2025_59427_MOESM4_ESM.xlsx-GOBP_KOvWT-Unnamed_45
Genes (206): MTERF3, MRPS21, NXN, MRNIP, ZNF638, AGRN, FBLN1, BRSK1, CEBPB, APOE, BMP2, SSBP1, SMARCA4, RAPGEF2, SNX16, BLZF1, ZSCAN21, MYADM, TNFRSF11A, SFRP1, ADAM17, LRG1, PRR5L, ARL1, KAT6A, LIMS1, ZFP36L1, CARD16, CUX1, DEPDC1B, NPHP3, ARHGEF2, TSC2, LGMN, IRAK1, TOX, ESF1, ARHGEF25, EPB41L3, SNRPA1, POT1, ULK1, SEMA3G, IFI16, ZNF639, FGF20, HNRNPH3, MEAF6, KIF20A, AURKA, SAR1A, SMAD4, RTN3, EXOSC8, ECT2, TAF5L, MTMR4, RPS20, RBMS1, RNF122, EEF1A1, MRPL19, PPARGC1A, CSNK1G2, RNF169, FANCA, FLNA, DMTN, ADGRB1, RNF213, NDRG4, CRELD1, KCTD13, SEZ6L2, TRIM13, ARID1A, PLK3, PDE2A, NF2, NDUFA5, BRIX1, NGEF, FMO3, PPM1E, EPHA10, BAIAP3, SHMT2, SH3RF2, ROCK1, CHST4, TRAPPC3, TNIK, MYO6, ALX1, EIF3E, FRMD8, CHRNA4, HLA-DRB1, CEP192, WDR35, FUZ, SARNP, PPM1F, CNOT1, PCBP2, SPTBN1, SUDS3, CDK4, BEGAIN, THAP12, PACSIN2, NOP16, CLNS1A, MIER1, TRAF5, AURKC, NOTCH1, RPL14, PINK1, LAMTOR5, MLXIPL, ZC3H15, DVL3, GLIS2, ORC3, UBE2N, CBLL1, AGAP6, PRKDC, AFG3L2, PIN4, CTBP1, EPHA2, SAR1B, MOAP1, TNFRSF10B, STXBP3, SELENOS, PRKCQ, EPRS1, DYRK1B, PRKCZ, VPS51, SNRPF, TBC1D24, MAPT, SMCR8, SSH1, HDAC8, IGF2BP1, VPS26B, HSPA1A, NLGN2, NOS1AP, TGFB1, SHC2, ANAPC10, TMCO1, UBE2B, MRPL43, NKX6-1, XRCC5, NKX2-5, E2F3, NACAD, UBR3, MARK2, RASA1, SPIRE1, TRABD2B, TAOK2, ACVR1B, HNRNPD, MAPRE2, FKBP1A, PLXNB3, VAMP2, GALNT2, ZNF268, PLPP3, PFDN4, RPRD1A, METTL5, SMN1, EPHA3, TFR2, CDK12, VPS11, BLOC1S4, TRAF3, CRADD, DRD4, RUNX3, CLEC16A, XRN2, PKMYT1, DTX1, TMOD2, CREBL2, SIRT3, HIF1A, CREBBP, SNX3, BIN3, GPRC5B, GOLGA7B

Column: 41467_2025_59427_MOESM4_ESM.xlsx-GOBP_KOvWT-Unnamed_46
Genes (193): CDK12, MAPK1, GRSF1, PLPP1, STK33, DLG4, ROCK1, DCUN1D3, RAPGEF2, DAB2IP, TRIB3, ZYX, TYRO3, BMP2, MMS19, EIF2AK2, NLRC4, EPHA3, VPS26C, SHARPIN, TSSK6, TAF5L, TTN, PCNT, LARP1, VGLL4, TAB1, OXA1L, VPS26A, TBC1D5, HDAC2, MRPS5, RAP1A, PLXNA2, HOXB3, VCL, ANAPC10, LLGL1, SNRPF, CRB2, CORO1B, NOL11, EMP3, IFT43, UBE2J1, BLOC1S5, RBCK1, PINK1, CSNK1G1, PTCH1, SIAH1, PPM1E, GPM6A, MTMR4, RBM11, HTRA2, NEDD8, PNPT1, PPP2CA, PLXNB2, SHANK3, CREBBP, HECW2, RP9, PPID, MTPN, GSN, SCN3B, UTP4, BBIP1, MICALL1, STXBP2, RAB36, FGF18, RGP1, ZFPM2, ELF4, PRKDC, XRN2, MAP3K13, ZFP36L2, SQSTM1, NUCLEOLIN, GLIS2, PALLD, EPHA10, IQGAP1, FZD1, ORC2, TRIM13, DAB2, FKBP1A, NR1D1, HSPA1A, ZNF268, EXOC2, CDK7, FLNA, RDX, NABP1, SFRP5, RANBP9, AGER, SPIRE1, EXOSC3, SAR1B, TBC1D25, XRCC5, MLLT11, OPTN, TSG101, RAB13, RTN1, SGPP2, CORO7, IRAK2, CTBP1, NKX2-5, RAB29, NPHP4, MRPL16, GPC3, AGAP6, RPP21, C3, FARSB, PARP10, PPM1B, ST6GALNAC4, TADA3, ADAM17, ARID1B, SUPT6H, H3-5, PPM1F, TGFB1, DYRK1A, HESX1, HIP1R, DVL1, ZSCAN21, SMN1, CACNA1C, FSCN1, MAPK3, GAPDH, TWIST1, PPARGC1A, CARMIL1, RAPGEF6, ABHD5, PDS5B, HEATR3, PIN4, NEK6, METTL4, POLDIP3, EEF2, SEMA3D, IGF2BP1, UQCC2, SELENOS, RPL26L1, ATG12, TAOK2, TNIK, MAPT, CNOT1, SYT6, NPC1, RPS3A, USP19, RBM10, RELN, EIF4E, FHIP1B, NR2F1, PACSIN1, PRKCQ, PPARG, PIBF1, HGS, STING1, ECT2, PSMD12, SARS1, LMTK2, WNT3A, NR2F2, TRAF5, ADCY5, ROR1, MCM2

Column: 41467_2025_59427_MOESM4_ESM.xlsx-GOBP_KOvWT-Unnamed_47
Genes (192): RAB1B, HECW1, PLXNB2, GAS2L1, PPARG, NR4A3, NOTCH2, NEDD9, DLG5, RBM12B, MAPK3, LIG4, CAMK1, CAMK2N2, SIRT2, FIS1, GRHL3, TRIM13, SMAD4, NEDD4, PML, PREPL, HDGFL3, PIK3C3, INPP5D, ATF7, NTS, PBX1, LDLR, ACD, SPAG5, TGFB1, PLAA, UBE2V2, AP4S1, BST2, TXN, CAPRIN2, ERCC6, GATA2, SPTBN4, PSMD11, FSCN1, HGS, NR2F2, EPHA3, CPLANE2, DAB2IP, AMER1, SHANK3, HLA-DRB1, TBC1D5, EXOSC1, SPTBN1, CUL7, COPB1, SLC8A3, EEF1A2, ALX1, RPS24, FZD9, ABCB6, SRSF5, FANCL, TCAF2, MAP3K10, TBC1D7, RBM10, EPHA2, PPP2CA, EID2, TRPM4, RILPL1, RRP36, EP400, BRSK1, GOLGA8A, PRKDC, SMURF1, POPDC3, GTPBP1, TNKS, VPS26C, APOE, ECT2, PPARGC1B, VPS26B, ZNF639, MAPRE3, PPT1, NDUFA2, TAOK2, AUNIP, ULK1, MRNIP, CSNK2B, HSP90B1, AURKA, MCM2, DHX30, SBDS, XPC, NPTX1, LPCAT3, FGF23, ZFP36L1, FLNA, LCMT1, PPM1F, CLTCL1, NRXN2, PLK1, CAPRIN1, ZNF469, FRZB, INPP5K, MGAT3, CDAN1, CEP85, ZNF266, NGEF, CNTN1, PAK4, RELN, TRIP12, LIMA1, SMARCA2, NOVA2, TRIB3, SRPK2, PRKCA, MSN, ZFP36L2, TELO2, DAAM2, F12, SGK3, CAV1, FGFR2, EIF3E, AMPH, MAPT, MYH9, SRSF10, TRIM39, TLR6, HNRNPC, GTF2E2, MRPS31, IGF2BP3, TNFRSF10B, ASS1, GATA6, SRI, PAK1, CPAP, NOP53, SNX5, LARP7, STXBP2, PNO1, BRSK2, LLGL1, MRPL21, GLRX2, NUAK1, E2F1, ARHGEF5, PSEN1, MRPS18C, HTRA2, RNF7, GAS6, CTDP1, SNRPA1, RNF216, STXBP4, LARP1, ERCC2, DVL2, TBC1D24, PLCG2, NUCLEOLIN, SEMA3A, FOXO3, MAPK13, PINK1, RPS27L, SMARCD3, FEZ1, VPS26A, BMP2

Column: 41467_2025_59427_MOESM4_ESM.xlsx-GOBP_KOvWT-Unnamed_48
Genes (180): MNT, CUL3, BRSK2, CORO1B, PFDN6, CREBBP, PML, TSG101, NDUFS7, MTIF2, NPTX2, SNCA, TRIB3, TBC1D25, TUBGCP2, NEUROG3, TAF5L, RPL24, RBM20, EPHA3, JMY, ESF1, DDR2, PPP2CA, GRK5, SHC1, SMARCA2, ROR1, MAGEC1, NGEF, UBE2I, MAP3K10, ORC3, CBL, EIF4E2, STX5, MET, NDRG4, INTS3, HNRNPA1, PLXNA1, RELL1, ATXN1, APOE, SRSF3, CACNB3, MYO5A, PPP5C, RIN3, RBCK1, ITPKC, PPIG, UBE2V2, UCHL5, CBLL1, IGFBP6, RELA, SEL1L, KRR1, IGF2BP3, IQGAP1, TGFB1, BLOC1S1, CSNK1G2, EHD3, BAIAP2, PTK7, FOXO1, FZD1, HDAC9, AMBRA1, PLXNB3, NR2F2, ECEL1, CDK6, CARMIL2, CC2D1A, CNTN1, HPCAL4, ZBTB7B, SMARCA4, NASP, RHNO1, CDCA8, RBM39, ZNF668, PRKCQ, GAS6, CAV1, TFPT, MLLT11, RAP1A, ZRANB1, LYN, PARVB, ARHGEF5, TRIB1, PLXNA2, CARMIL1, CORO1A, NDUFA1, PA2G4, PLK1, PDS5B, OTULIN, PKN3, RAB1A, SLC25A24, WIF1, AGER, ZNF268, PPIA, DNAJC19, MRPL22, UBR5, GAPDH, TRIM48, MAP1B, PRKD2, RTN1, PPARG, DVL1, CDC42, RPS24, RPS27L, NCAPH2, TSPAN6, KCTD13, DYNLL1, HNRNPH3, SAR1A, ULK1, PSME1, MZT1, GPM6A, NOTCH3, LRP1, EIF2AK2, PACSIN1, FZR1, VPS26B, POLR1G, MYCBP2, VIM, SCIN, FGFR1, RAB29, ATXN3, PLAA, E2F2, TSPAN5, PLPPR3, BEX4, ROCK1, TRIM59, SGK1, TBC1D7, ARL1, PNCK, TNIK, PRP4K, XPC, SMCR8, FGFR2, PLEKHM1, TMEM138, CAPRIN1, LIN7A, BMP2, ARHGAP20, HEXIM1, ATP13A2, OCLN, SEMA3E, ACER2, MRPS6, TNFRSF10B, HSPA8, MRPL14, PLK3

Column: 41467_2025_59427_MOESM4_ESM.xlsx-GOBP_KOvWT-Unnamed_49
Genes (175): HSF1, POU3F2, AMPH, TTBK2, MPND, NOTCH1, MAGEC2, NAIP, PSEN1, MNS1, VPS26A, AGGF1, SNRPF, PTN, KCTD17, CUL7, CORO2B, PRKCZ, TAF7, VGLL4, INPP5K, EXOSC3, TRIM38, HEXIM2, ADAP2, PIN4, UBE2N, RELL2, SP100, PPM1M, XRCC2, FA2H, PPARGC1A, SNCA, NDUFAF6, MAP3K10, EPRS1, NKX2-5, S100A10, GAPDH, C3, ZSCAN26, PPARA, TYSND1, CD109, UTP3, NXN, NTF3, TARDBP, MNAT1, MAP2, DMTN, MPHOSPH6, BRSK1, ZFAT, APOE, WNK1, MCTS1, TAX1BP3, PBX1, STX1A, TRABD2B, MRPL30, POU4F2, ZFP36L1, TUBGCP2, MTDH, ANKRD17, RBM20, SCIN, SNRNP200, MALSU1, RELN, LDLR, CIT, BST2, NIBAN1, CREBBP, DVL3, PRDM11, RAN, NDUFS5, MLLT11, PNPT1, PFN2, SMARCA2, SEMA3F, CPLANE2, MARK4, IRAK1, STUB1, PML, MAML3, RACGAP1, ARHGEF25, ARHGEF5, SEPTIN9, GATA2, CAV1, GCN1, SVIL, TNIK, PTK2B, GAS6, NOP53, CALM1, VRK1, STIM1, ZNF703, ROCK1, CAMK1, HEATR5A, RNF5, MRPL44, TRPM4, XRCC5, PLK1, MAPT, MRPL58, UBE2H, ATG101, PRPF38A, SRSF3, FIS1, SCFD1, FHDC1, PTPN3, NFIB, PEX16, CSNK1G1, PDPR, DLG4, SMAD7, HCFC1, MRRF, PIK3C3, HSPA4, ORC3, ULK1, TGFB1, POLR2A, GRB7, MET, REL, LGI1, SAR1B, SUPT6H, PPIA, PRKD2, GSDME, TRIM13, YEATS2, PSMD14, NRN1, LPIN2, VPS26C, RAB11A, RAB1B, SHARPIN, CTC1, DARS1, ZCCHC4, NRXN3, STX5, ARHGEF28, HSPA8, FLNA, HIP1R, RAPGEF1, PRNP, TYRO3, SNX33, FOXG1, PARD3, RXRB

Column: 41467_2025_59427_MOESM4_ESM.xlsx-GOBP_KOvWT-Unnamed_50
Genes (174): SMARCA5, RNF31, RABGAP1, FXR2, EIF3C, SFRP5, FOXO3, NKX2-5, PRKD2, SORL1, ORAI2, ALDH3A2, INTS6, NR2F6, RALB, ATP13A2, KANK1, PTHLH, TTI1, GAS6, APOD, LTBP2, RAP1A, SORBS3, BCL9L, LTO1, SEMA3A, BRD7, CEP20, ANAPC10, NEDD4L, EIF2AK2, MNAT1, FOXF2, NGEF, TNIK, SRSF7, SYT11, MICAL3, CIBAR1, ZFPM2, RNGTT, HINFP, STX3, INPP5J, NPM1, SRSF6, WDR54, LMX1B, CWC15, CLN5, TRIB1, SLC12A2, CEP43, URI1, TGFBR2, DLG4, VGLL4, AGER, ZDHHC22, NYAP1, GRPEL1, NIBAN2, ECT2, ULK1, PACSIN1, PRPF38A, SGK1, RPS26, NRIP1, PXN, CRLF1, MRPL18, MAP6, SCN3B, ATXN3, SRSF5, PTPN18, FGFR2, RPRD1B, HNRNPH3, RNF122, NDUFAF7, TOX, NTN1, TYMS, PSMD14, ARL1, DDR1, PRKDC, PPARG, CACNA1C, FIS1, ERBB4, MRPL30, SEMA3G, SMURF1, CARMIL2, MAPK3, SRPK2, RPS24, CSNK1A1, EPHA10, CSNK1D, CENPE, AMIGO1, TBC1D5, TTBK2, THBS1, TCAF2, ATG101, MAP3K13, NOX1, MRPL43, TSNARE1, ZNF268, SRC, UBE2V2, STX18, TBC1D17, LYAR, PFN2, SLC25A33, SQSTM1, UBE2I, ITGB1, CUL3, DEAF1, LSM14A, DHX8, PDXP, MAP2K5, SMYD2, MALT1, EIF4E2, KLHL22, FGF23, GINS3, B4GAT1, ZBTB4, BLOC1S3, WNK2, LYRM7, PRNP, AMER1, RAB1B, MAPK15, XCL2, WNT3A, PLK3, MNT, PLCB1, PTPMT1, HIPK2, RNF216, PRKCQ, HNRNPC, LRP4, HESX1, NUP98, SACK1D, ORC3, RBBP6, MACF1, ZNF257, SMARCA4, GPC3, TRIM11, PRDM11, PSMD10, PNPT1, UBE2N, BMP2, UBE2B
